Paper: PMC12004466
Gene lists read by software from the paper's tables and supplementary files (Rummagene). Names were converted to human gene symbols, whatever the organism studied; row order is not kept.

Column: bmjment-28-1-s001.pdf-22-S36
Genes (17): RPS29, RPS26, RPS24, HTR1E, FAU, RPS21, RPS23, RPS28, RPS13, RPS18, RPS25, RPS15, RPS27, RPS17, RPS19, RPS20, RPS16

Column: bmjment-28-1-s001.pdf-36-S27; bmjment-28-1-s001.pdf-104-S27
Genes (13): RPS25, RPS15, RPS17, RPS24, RPS20, RPS19, RPS18, RPS13, RPS21, RPS26, RPS5, RPS23, RPS16

Column: bmjment-28-1-s001.pdf-44-Unnamed_0
Genes (5): RPS21, RPS20, RPS23, RPS19, RPS18

Column: bmjment-28-1-s001.pdf-64-
Genes (16): RPS28, RPS24, RPS18, RPS17, RPS16, RPS29, RPS26, RPS25, FAU, RPS13, RPS27, RPS21, RPS20, RPS23, RPS19, RPS15

Column: bmjment-28-1-s001.pdf-74-
Genes (14): RPS25, RPS29, RPS17, RPS16, RPS19, RPS18, RPS27, RPS24, RPS26, RPS23, RPS20, RPS28, RPS21, RPS15

Column: bmjment-28-1-s001.pdf-111-
Genes (9): RPS23, RPS17, RPS20, RPS18, RPS19, RPS24, RPS25, RPS16, RPS21

Column: bmjment-28-1-s001.pdf-121-Unnamed_0
Genes (5): RPS27, FAU, RPS28, HTR1E, RPS29

Column: bmjment-28-1-s001.pdf-122-S26
Genes (12): RPS23, RPS18, RPS15, RPS19, RPS17, RPS24, RPS21, RPS13, RPS25, RPS20, RPS5, RPS16

Column: bmjment-28-1-s001.pdf-131-S30
Genes (15): RPS23, RPS25, RPS16, RPS27, RPS24, RPS18, RPS13, RPS17, RPS20, RPS29, RPS26, RPS28, RPS19, RPS21, RPS15
